Paper: PMC9064099
Source: Rummagene, which extracts columns of genes from supplementary tables. Genes are given as human symbols even where the study used another organism, and not in the table's order.

Column: pone.0267729.s001.docx-1-Gene
Caption: (Table A in **S1 Appendix**)  Supplemental Tables A and B provide materials used in flow cytometry and transcriptional signature analysis, respectively.Tables C, E, and F provide sensitivity analyses stratified or restricted by LTBI status (C, F) and time restricted analyses (E). Table D shows univariate analyses between predictors of HIV acquisition and CoR scores. Table G shows univerate associate.(DOCX)  Click here for additional data file
Genes (35): BLK, GZMA, GAS6, GBP2, TUBGCP6, USF2, SEPTIN4, ARG1, SERPING1, STT3A, CDC42, LTF, ID3, UCP2, TRMT2A, GBP1, TMCC1, PRDM1, GBP6, C1QB, P2RY14, TMBIM6, CD1C, SCARF1, SMARCD3, BATF2, ACTR3, OSBPL10, ZNF296, MAP7D3, DUSP3, GBP5, IFITM3, KLF2, SDR39U1
